Paper: PMC10152134
Gene lists read by software from the paper's tables and supplementary files (Rummagene). Names were converted to human gene symbols, whatever the organism studied; row order is not kept.

Column: main.nxml--Target
Caption: 2017, when several targeted therapies were approved to treat AML subpopulations (Fig. 1 and **Table 3**)  Compounds approved or under clinical trials for the treatment of AML and their intended targetsTopoisomerase II complexDNA polymerase complexDNMTsDecitabineFLT3GilteritinibBCL2Mutated IDH1Mutated IDH2SMOCD33KITDasatinibMERTKAXLXPO1MCL1MIK665AMG 176AMG 397CDK9DinaciclibAZD4573VoruciclibBRD4FT-1101BirabresibETC complex ICLPPCHK1PARP1VeliparibMDM2HDACEntinostatPracinostatCDK6KMT2AMENINDOT1LCD123TagraxofuspCD47CLL-1CD7CD28CD38CD19NKG2D
Genes (27): AXL, DOT1L, BRD4, CDK6, SMO, KIT, CD47, FLT3, CD38, BCL2, CLPP, KLRK1, MDM2, CD7, KMT2A, CHEK1, CLEC12A, XPO1, CD28, CD19, PARP1, MERTK, HDAC9, CD33, CDK9, IL3RA, MCL1
